Source: Rummagene, which extracts columns of genes from supplementary tables. Genes are given as human symbols even where the study used another organism, and not in the table's order.

Genes (12): CCL2, CCL3, CDKN1A, CDKN1B, CDKN2A, FAS, GDF15, IL15, IL6, MMP3, SERPINE1, SIRT1
Column: biomedicines-13-01350.nxml-Table_1-Gene

Genes (8): CCL2, CCL3, FAS, GDF15, IL15, IL6, MMP3, SERPINE1
Column: biomedicines-13-01350.nxml-Table_4-Gene

Paper: PMC12190532
